Gene lists read by software from the paper's tables and supplementary files (Rummagene). Names were converted to human gene symbols, whatever the organism studied; row order is not kept.

Genes (22): VEGFA, IL4, CCL27, MIF, CXCL9, TNFSF10, IL6, CCL2, IL9, KITLG, IL2, CSF3, IL5, CSF1, CCL7, HGF, IL17A, IL10, IL18, IL13, IL7, CCL5
Column: fcell-11-1125233.nxml--Abbreviation
Caption: **Table 1**  The sample size for each cytokine analyzed in this study acquired from the GWASCTACKβNGFVEGFMIFTRAILTNFβTNFαSDF1αSCGFβSCFIL-16RANTESPDGFbbMIP1βMIP1αMIGMCSFMCP3MCP1IL-12p70IP10IL-18IL-17IL-13IL-10IL-8IL-6IL1raIL-1βHGFIL-9IL-7IL-5IL-4IL2rαIL-2IFN-γGROαGCSFbFGFEotaxin

Paper: PMC9892464
